Paper: PMC7346436
Source: Rummagene, which extracts columns of genes from supplementary tables. Genes are given as human symbols even where the study used another organism, and not in the table's order.

Column: 12920_2020_Article_745.nxml--Gene
Caption: Of the top-ranking **1**  The 100 CpG sites with the lowest combined rank scoresC10orf26FAM83H- AS1ZNF644LINC00702GSAPSTAT5AHDAC4NCALDEXOC4TANC1ABCA1GJB2SEPT9;ARHGAP3 1DAAM1ROBO4MYO5CGRAMD4FAM129ACITC9orf5HS1BP3-IT1ARHGEF10LARID1BZNF106PRKD3BHLHE41LOC101929710LOC101928992FOXN3SETBP1MAML2CD163L1DCBLD1PTPRAPKD1ALPK2C21orf70MPRIPSYNGAP1TRAM2TENM2MED12LFAM73AVPS13DWASF1SPAG9PKD1L1RAPGEF4SLC22A23SIPA1L1C12orf75RIF1BTAF1SLC12A8GRID1RAP1GAPADCY9GMEB1MAST2
Genes (53): NCALD, WBP1L, RAPGEF4, ALPK2, MYO5C, ARID1B, GRAMD4, DAAM1, RAP1GAP, ADCY9, GRID1, STAT5A, ZNF644, PRKD3, TENM2, EXOC4, MAML2, ARHGEF10L, CIT, DCBLD1, ABCA1, NIBAN1, GSAP, TRAM2, RIF1, WASF1, BHLHE41, BTAF1, GJB2, MIGA1, TANC1, PKD1L1, HDAC4, SLC12A8, SIPA1L1, MAST2, SLC22A23, VPS13D, ROBO4, SPAG9, ZNF106, CD163L1, TMEM245, FOXN3, MPRIP, GMEB1, PKD1, C12orf75, PTPRA, SLX9, SYNGAP1, MED12L, SETBP1
